Paper: PMC9586768
Gene lists read by software from the paper's tables and supplementary files (Rummagene). Names were converted to human gene symbols, whatever the organism studied; row order is not kept.

Column: BMRI2022-8258351.nxml--MCC; BMRI2022-8258351.nxml--Degree
Caption: Additionally, 31 hub genes were selected, including EGLN3, TNFSF11, and DPPA4, and were screened (**Table 2**)  The first 50 hub genes provided by MCC methodPSMC4TNFSF11CSF2ADCY6GTSE1GCGOBBP2NTSR1EGLN3ADCY2TAS2R38C7orf72KIF14PLCXD2KCNT1GRIN2APTPRBFUT1DAOSPRY1CMTM6DPPA4REP15CLDN24CLDN22NPPATNNI3ETV5RASIP1CYYR1SLC16A14ZNRF3PTPRKFAM124AGTSF1TCL1AFCRL1PTPRRGAS2L3CCDC175ARHGAP44KCNMB3C4BPAAPOC1SLC17A4ZNF577SDC2AKAP5HTR1FSIGLEC14
Genes (50): SIGLEC5, KCNMB3, AKAP5, DAO, GTSF1, CLDN24, PTPRK, PLCXD2, ETV5, KIF14, SPRY1, DPPA4, CSF2, CCDC175, FCRL1, TNNI3, REP15, SLC16A14, CMTM6, GRIN2A, ADCY6, HTR1F, TAS2R38, ADCY2, PSMC4, ZNRF3, FAM124A, PTPRB, GAS2L3, SPMIP7, APOC1, TCL1A, TNFSF11, NPPA, PTPRR, GTSE1, RASIP1, CYYR1, FUT1, ARHGAP44, KCNT1, GCG, EGLN3, C4BPA, NTSR1, SDC2, ZNF577, SLC17A4, NTPCR, CLDN22

Column: BMRI2022-8258351.nxml--Betweenness; BMRI2022-8258351.nxml--BottleNeck; BMRI2022-8258351.nxml--Stress
Genes (50): NTSR1, ZNRF3, C4BPA, GTSE1, CYYR1, ARHGAP44, KCNT1, ADCY6, CSF2, PLCXD2, FUT1, HTR1F, REP15, PTPRB, SPRY1, FAM124A, KCNMB3, ETV5, DPPA4, APOC1, CCDC175, SLC17A4, TNNI3, SIGLEC5, FCRL1, ADCY2, AKAP5, PSMC4, SIGLEC14, GTSF1, CLDN24, ZNF577, TNFSF11, SPMIP7, CLDN22, KIF14, SLC16A14, GRIN2A, PTPRR, EGLN3, PTPRK, CMTM6, RASIP1, DAO, GAS2L3, SDC2, NPPA, GCG, TCL1A, TAS2R38

Column: BMRI2022-8258351.nxml--Closeness; BMRI2022-8258351.nxml--Radiality
Genes (50): CCDC175, C4BPA, ARHGAP44, CYYR1, KCNMB3, GTSE1, ZNF577, DAO, GTSF1, ADCY2, PTPRR, ETV5, TNFSF11, FAM124A, GRIN2A, CLDN22, TCL1A, DNMT3B, SDC2, AKAP5, DPPA4, SIGLEC14, SPMIP7, FUT1, EGLN3, OCSTAMP, SIGLEC5, HOGA1, NTPCR, FCRL1, KCNT1, SPIB, TAS2R38, SPRY1, REP15, PSMC4, TNNI3, ADCY6, KIF14, NPPA, CLDN24, PLCXD2, PTPRB, CMTM6, GAS2L3, RASIP1, GCG, NTSR1, HTR1F, CSF2

Column: BMRI2022-8258351.nxml--ClusteringCoefficient; BMRI2022-8258351.nxml--DMNC; BMRI2022-8258351.nxml--MNC
Genes (50): C4BPA, GAS2L3, NTSR1, CYYR1, HOGA1, KCNMB3, AKAP5, TCL1A, TNNI3, PSMC4, CLDN24, GCG, SIGLEC5, TAS2R38, SDC2, SPMIP7, FAM124A, SLC16A14, ARHGAP44, RPL22L1, ADCY6, RASIP1, APOC1, SLC17A4, SPRY1, ZNRF3, FUT1, CLDN22, PTPRK, NPPA, ETV5, KCNT1, GTSF1, EGLN3, NTPCR, ZNF577, HTR1F, ADCY2, SIGLEC14, REP15, FCRL1, GTSE1, TNFSF11, GRIN2A, DAO, CCDC175, CSF2, PTPRR, CMTM6, PTPRB

Column: BMRI2022-8258351.nxml--EcCentricity
Genes (50): SPMIP7, CLDN22, ZNRF3, GTSF1, FCRL1, DPPA4, C4BPA, GAS2L3, ADCY2, CSF2, TCL1A, PTPRK, MRPL15, OCSTAMP, NTSR1, CMTM6, CYYR1, KCNT1, TNFSF11, ARHGAP44, EGLN3, GRIN2A, GCG, SIGLEC14, ZNF577, HTR1F, DNMT3B, SLC17A4, SDC2, GTSE1, SLC16A14, PSMC4, TNNI3, PTPRR, KIF14, ADCY6, CLDN24, APOC1, SIGLEC5, RPL22L1, AKAP5, SPRY1, TAS2R38, FAM124A, CCDC175, NPPA, NTPCR, PTPRB, PLCXD2, SPIB

Column: BMRI2022-8258351.nxml--EPC
Genes (50): ADCY6, PTPRK, ZNRF3, SIGLEC5, SPIB, TNFSF11, ZNF577, SPMIP7, ADCY2, CCDC175, AKAP5, RASIP1, GTSE1, NTSR1, HTR1F, PLCXD2, SDC2, EGLN3, FCRL1, DAO, C4BPA, AQP6, NECTIN3, CMTM6, OCSTAMP, PSMC4, PTPRR, GAS2L3, FAM124A, KCNMB3, TCL1A, NTPCR, HOGA1, REP15, GCG, DPPA4, DNMT3B, PTPRB, CLDN24, CSF2, ARHGAP44, ETV5, GTSF1, TAS2R38, KIF14, SIGLEC14, SPRY1, FUT1, GRIN2A, KCNT1
